Paper: PMC13733109
Source: Rummagene, which extracts columns of genes from supplementary tables. Genes are given as human symbols even where the study used another organism, and not in the table's order.

Column: 12864_2026_13264_MOESM2_ESM.xlsx-Table_S5-Table_S5_List_of_genes_under_significant_positive_selection_in_semi-aquatic_species
Genes (23): SCAMP5, HSD17B2, ASB10, CD3D, SDCCAG8, IL13RA1, CYBB, ZDHHC18, TCF7, AHDC1, SYNC, ARFGEF2, C1orf198, EGR3, LIN52, EPHA8, RUFY1, GRIA3, DMXL2, BEND7, SCN11A, CCNE1, ARB2A

Column: 12864_2026_13264_MOESM2_ESM.xlsx-Table_S8-Table_S8_List_of_genes_showing_significant_rapid_evolution_in_semi-aquatic_species
Genes (122): ADGRL2, TTC33, USPL1, KBTBD3, SPP2, POLL, ENTREP3, ZDHHC16, SLC35G2, P2RY12, ANKFY1, ALDH9A1, RNF128, SMURF1, TMPRSS15, SLC35A1, DDX59, P2RY13, STK35, SNX11, GPR19, NSUN2, NCK1, PRKDC, PCDH10, EPYC, PPP1R27, CKMT2, RGL2, OLFML2A, LEP, CGRRF1, FBXO24, GPR156, FRK, NEUROD1, BCO1, B3GAT2, CHAD, SPNS2, GPR171, SLC25A25, ZNHIT1, PREB, DUSP16, GPR132, CCDC142, MTRF1, ARID3C, KLHL29, ERG28, NTMT2, NR1H3, RC3H1, EMSY, CDK5R1, TET2, CDH7, ZNF142, TLX1, ASCC2, CLYBL, RPN2, CMKLR1, SWSAP1, RASL10B, RASA2, IPO11, IGF1, ABHD13, ACBD4, CYP2R1, SERPIND1, NUP210L, KRIT1, C9, CD247, PDC, SULT4A1, CALN1, EMC7, EXOSC4, CDC123, TADA2B, PKP3, RNF103, RPRD1A, ADORA2B, PHF12, SOWAHB, FAR1, SNX22, WWP1, GLCE, MPZL3, SLC1A4, KSR2, ATG16L2, SNAP25, PICK1, ARID3A, ZBTB25, PSD, ERCC6, CAMTA2, GJB6, TAGAP, MUTYH, SMYD5, TRPM2, SYNPO2L, ITSN1, SLC23A2, NTM, SMO, UBTD2, LRRN2, DQX1, SPPL3, MFSD2B, FNDC4, STUM

Column: 12864_2026_13264_MOESM2_ESM.xlsx-Table_S12-Table_S12_PGLS_results_for_candidate_genes_significantly_associated_with_the_semi-aquatic_lifestyle
Genes (17): LAYN, TADA2A, IL4R, CBLB, NWD2, COL14A1, ARHGAP19, CA11, GPR45, MTCL2, CRIM1, NRROS, ITGAV, ATP13A1, ZFHX4, PXYLP1, BRCA1
